Paper: PMC12767763
Gene lists read by software from the paper's tables and supplementary files (Rummagene). Names were converted to human gene symbols, whatever the organism studied; row order is not kept.

Column: FEB4-16-127-s002.docx-1-Gene
Genes (7): CXCL8, GAPDH, GDF11, IL6, MYH1, MYH2, MYH7
